Paper: PMC3296015
Source: Rummagene, which extracts columns of genes from supplementary tables. Genes are given as human symbols even where the study used another organism, and not in the table's order.

Column: 415_2011_6213_MOESM1_ESM.doc-0-Gene_symbol
Caption: Supplementary material 1 (DOC 164 kb)
Genes (11): EGR2 FGD4 GDAP1 HSPB1 LMNA MFN2 MTMR2 NDRG1 NEFL PLEKHG5 PRX
